Paper: PMC10322985
Gene lists read by software from the paper's tables and supplementary files (Rummagene). Names were converted to human gene symbols, whatever the organism studied; row order is not kept.

Column: 41525_2023_Article_361.pdf-1-Unnamed_1
Genes (6): FGF4 PPFIA1 FADD FGF3 CCND1 FGF19

Column: 41525_2023_Article_361.pdf-1-NEUROD2
Genes (6): PGAP3 STARD3 PPP1R1B MIEN1 PNMT TCAP

Column: 41525_2023_Article_361.pdf-1-CD79B
Genes (6): CSHL1 CSH1 SMARCD2 CSH2 GH1 GH2

Column: 41525_2023_Article_361.pdf-2-HIST1H2BC
Genes (8): H4C8 H4C6 H4C4 H3C6 H4C7 H3C8 H3C4 H4C5

Column: 41525_2023_Article_361.pdf-3-Unnamed_1
Genes (5): SLC12A7 SLC6A19 CLPTM1L TERT SLC6A18

Column: 41525_2023_Article_361.pdf-3-Unnamed_3
Genes (6): KRTAP10-9 KRTAP10-4 KRTAP10-5 KRTAP10-8 KRTAP10-7 KRTAP10-6

Column: 41525_2023_361_MOESM3_ESM.xlsx-Table_S5-Unnamed_13
Caption: total of 18 differentially expressed genes with 10 overexpressed (MUC6, PRAME, RP11_788H181, PRSS33, COX6B2, AC00**5**)  Supplementary Table 5
Genes (13): RPS17 RPS16 RPS26 RPS20 RPS27 RPS21 RPS5 RPS15 RPS24 RPS19 RPS25 RPS28 RPS29

Column: 41525_2023_361_MOESM1_ESM.pdf-0-Unnamed_0
Caption: significant amplification peaks and 46 significant deletion peaks in PHTS-derived BCs (Fig.1a, Supplementary Table **2**)  Supplemental Information
Genes (34): ESR2 ERBB3 BRCA1 ESR1 CHEK2 EGFR AKT1 ERBB2 ABRAXAS1 CDK4 CCNE1 AKT3 BARD1 BRCA2 ATM CASP8 AFF2 CD274 AR CCND2 ARID1A CDKN1B CDH1 CBFB FANCM CCND3 APC CDK6 BRIP1 CDKN2A CDKN2B CTCF BRAF CCND1

Column: 41525_2023_361_MOESM1_ESM.pdf-1-FBXW7
Caption: significant amplification peaks and 46 significant deletion peaks in PHTS-derived BCs (Fig.1a, Supplementary Table **2**)  Supplemental Information
Genes (42): NCOR1 MAP2K1 RINT1 PGR NTHL1 PALB2 PIK3CA PTPN22 MRE11 MAP2K4 NOTCH4 FOXA1 PIK3CB FGFR2 PIK3R1 IGF1 PTPRD NF1 KMT2C MAP3K1 RPTOR RB1 GATA3 MET SDHB RUNX1 RECQL RAD51D JAK2 MYB SDHD RAD50 PTEN KMT2A RAD51C KLLN NBN FGFR1 SEC23B NOTCH1 MUTYH KRAS

Column: 41525_2023_361_MOESM1_ESM.pdf-2-SF3B1
Caption: significant amplification peaks and 46 significant deletion peaks in PHTS-derived BCs (Fig.1a, Supplementary Table **2**)  Supplemental Information
Genes (6): TBL1XR1 XRCC2 TP53 TBX3 STK11 WWP1

Column: 41525_2023_361_MOESM2_ESM.xlsx-TCGA_n558_amp_genes_conf_95-Unnamed_1
Caption: We identified seven significant amplification peaks and **4**  Supplementary Table 4
Genes (10): MYEOV FGF19 CCND1 FADD FGF4 TPCN2 ANO1 LTO1 PPFIA1 FGF3

Column: 41525_2023_361_MOESM2_ESM.xlsx-TCGA_n558_amp_genes_conf_95-Unnamed_4
Caption: We identified seven significant amplification peaks and **4**  Supplementary Table 4
Genes (11): IKZF3 PGAP3 PPP1R1B TCAP PNMT CDK12 NEUROD2 ERBB2 MIEN1 GRB7 STARD3

Column: 41525_2023_361_MOESM2_ESM.xlsx-TCGA_n558_amp_genes_conf_95-Unnamed_5
Caption: We identified seven significant amplification peaks and **4**  Supplementary Table 4
Genes (7): GH2 CSHL1 GH1 CD79B CSH2 SMARCD2 CSH1

Column: 41525_2023_361_MOESM2_ESM.xlsx-TCGA_n558_amp_genes_conf_95-Unnamed_8; 41525_2023_361_MOESM2_ESM.xlsx-TCGA_n558_del_genes_conf_95-Unnamed_31
Caption: We identified seven significant amplification peaks and **4**  Supplementary Table 4
Genes (18): KRTAP10-5 KRTAP10-10 KRTAP10-2 KRTAP10-12 KRTAP10-11 KRTAP10-8 UBE2G2 KRTAP12-4 KRTAP10-6 KRTAP12-3 KRTAP10-9 KRTAP12-2 KRTAP10-1 KRTAP10-7 KRTAP12-1 TSPEAR KRTAP10-4 KRTAP10-3

Column: 41525_2023_361_MOESM2_ESM.xlsx-TCGA_n558_amp_genes_conf_95-Unnamed_10
Caption: We identified seven significant amplification peaks and **4**  Supplementary Table 4
Genes (43): FBXL6 GRINA EXOSC4 MAF1 PLEC PUF60 GPAA1 SCRT1 HGH1 SHARPIN LRRC14 CATSPERQ VPS28 ZNF251 SLC39A4 SPATC1 DGAT1 SCRIB SCX PARP10 CYC1 NRBP2 C8orf82 MROH1 HSF1 CPSF1 PPP1R16A LRRC24 ADCK5 RECQL4 ZNF34 EPPK1 FOXH1 GPT WDR97 OPLAH BOP1 TONSL SLC33A2 ZFTRAF1 SLC52A2 KIFC2 ARHGAP39

Column: 41525_2023_361_MOESM2_ESM.xlsx-TCGA_n558_amp_genes_conf_95-Unnamed_11
Caption: We identified seven significant amplification peaks and **4**  Supplementary Table 4
Genes (16): NCR1 NLRP7 KIR2DS2 KIR3DL1 KIR2DL3 KIR2DL4 KIR3DS1 KIR2DS1 KIR2DS5 KIR2DL1 KIR2DL2 KIR3DL3 KIR2DS4 KIR2DS3 KIR3DL2 FCAR

Column: 41525_2023_361_MOESM2_ESM.xlsx-TCGA_n558_amp_genes_conf_95-Unnamed_17
Caption: We identified seven significant amplification peaks and **4**  Supplementary Table 4
Genes (11): TTLL13 NGRN ANPEP ARPIN-AP3S2 CIB1 ARPIN GDPGP1 SEMA4B ZNF710 AP3S2 IDH2

Column: 41525_2023_361_MOESM2_ESM.xlsx-TCGA_n558_amp_genes_conf_95-Unnamed_18
Caption: We identified seven significant amplification peaks and **4**  Supplementary Table 4
Genes (25): MYL7 NUDCD3 NPC1L1 FASTKD4 ZMIZ2 DBNL AEBP1 DDX56 SPDYE1 PGAM2 NACAD TMED4 H2AZ2 POLD2 MYO1G YKT6 RAMP3 ADCY1 PURB OGDH GCK POLM PPIA CAMK2B CCM2

Column: 41525_2023_361_MOESM2_ESM.xlsx-TCGA_n558_amp_genes_conf_95-Unnamed_20
Caption: We identified seven significant amplification peaks and **4**  Supplementary Table 4
Genes (6): ZNF546 LEUTX PSMC4 DYRK1B FBL FCGBP

Column: 41525_2023_361_MOESM2_ESM.xlsx-TCGA_n558_amp_genes_conf_95-Unnamed_21
Caption: We identified seven significant amplification peaks and **4**  Supplementary Table 4
Genes (8): TCOF1 ARSI CDX1 HMGXB3 CSF1R SLC6A7 PDGFRB CAMK2A

Column: 41525_2023_361_MOESM2_ESM.xlsx-TCGA_n558_amp_genes_conf_95-Unnamed_22
Caption: We identified seven significant amplification peaks and **4**  Supplementary Table 4
Genes (22): FRS3 TREM1 MRPS10 MED20 GUCA1A PGC CCND3 PRICKLE4 TOMM6 FOXP4 GUCA1B NCR2 TREML1 TAF8 TFEB C6orf132 BYSL USP49 MDFI TREML4 TREML2 TREM2

Column: 41525_2023_361_MOESM2_ESM.xlsx-TCGA_n558_amp_genes_conf_95-Unnamed_23
Caption: We identified seven significant amplification peaks and **4**  Supplementary Table 4
Genes (12): UGT2B15 SULT1B1 UGT2B11 UGT2B28 UGT2B4 UGT2A3 UGT2B10 UGT2A1 CSN1S1 UGT2A2 UGT2B7 SULT1E1

Column: 41525_2023_361_MOESM2_ESM.xlsx-TCGA_n558_amp_genes_conf_95-Unnamed_24
Caption: We identified seven significant amplification peaks and **4**  Supplementary Table 4
Genes (22): CNNM4 ARID5A GPAT2 KANSL3 NCAPH SNRNP200 CNNM3 FER1L5 ANKRD39 ASTL CIAO1 ITPRIPL1 DUSP2 FAM178B TMEM127 SEMA4C LMAN2L STARD7 ANKRD36C NEURL3 ANKRD23 ADRA2B

Column: 41525_2023_361_MOESM2_ESM.xlsx-TCGA_n558_amp_genes_conf_95-Unnamed_25
Caption: We identified seven significant amplification peaks and **4**  Supplementary Table 4
Genes (85): COX6A2 SLC5A2 ZNF668 TBC1D10B KIF22 FBRS RNF40 BCL7C ZNF48 ZNF768 ITGAD CDIPT ZNF646 SEZ6L2 SLX1A ZNF771 STX4 ORAI3 AHSP PPP4C YPEL3 PRSS53 MAPK3 SRCAP DOC2A ZNF785 BOLA2B CTF1 TBX6 GDPD3 ARMC5 VKORC1 PYCARD QPRT ZNF764 MAZ MYL11 HIRIP3 ZG16 BOLA2 ITGAM RUSF1 TRIM72 KCTD13 PHKG2 PAGR1 MVP KAT8 ZNF689 PRRT2 ITGAL FBXL19 C16orf54 INO80E ALDOA CFAP119 TMEM265 PRSS36 CD2BP2 ZNF843 ASPHD1 PYDC1 SEPHS2 ZNF688 SULT1A3 ITGAX TMEM219 SETD1A DCTPP1 TAOK2 ZNF747 CORO1A TGFB1I1 STX1B BCKDK PRSS8 TLCD3B SLX1B FIMP1 FUS SPN HSD3B7 PRR14 ZNF629 KRABD5

Column: 41525_2023_361_MOESM2_ESM.xlsx-TCGA_n558_amp_genes_conf_95-Unnamed_26
Caption: We identified seven significant amplification peaks and **4**  Supplementary Table 4
Genes (30): SH2D3C TRUB2 ST6GALNAC4 TOR2A CFAP157 PTRH1 SLC25A25 NAIF1 URM1 PTGES2 SWI5 COQ4 CIZ1 AK1 TTC16 STXBP1 LCN2 ODF2 BBLN PIP5KL1 GOLGA2 ENG FPGS DNM1 CERCAM EEIG1 ST6GALNAC6 DPM2 SLC27A4 CDK9

Column: 41525_2023_361_MOESM2_ESM.xlsx-TCGA_n558_amp_genes_conf_95-Unnamed_28
Caption: We identified seven significant amplification peaks and **4**  Supplementary Table 4
Genes (19): PRRT3 ARPC4-TTLL3 CIDEC JAGN1 ARPC4 SETD5 TTLL3 IL17RC CAMK1 LHFPL4 CRELD1 MTMR14 EMC3 CPNE9 OGG1 RPUSD3 BRPF1 IL17RE TADA3

Column: 41525_2023_361_MOESM2_ESM.xlsx-TCGA_n558_amp_genes_conf_95-Unnamed_29
Caption: We identified seven significant amplification peaks and **4**  Supplementary Table 4
Genes (18): SAXO6 RAP1B CPSF6 MYRFL LYZ NUP107 RAB3IP SLC35E3 CCT2 KCNMB4 CNOT2 BEST3 LRRC10 FRS2 MDM2 CPM PTPRB YEATS4

Column: 41525_2023_361_MOESM2_ESM.xlsx-TCGA_n558_amp_genes_conf_95-Unnamed_31
Caption: We identified seven significant amplification peaks and **4**  Supplementary Table 4
Genes (9): COL2A1 HDAC7 TMEM106C SENP1 VDR RPAP3 ENDOU SLC48A1 RAPGEF3

Column: 41525_2023_361_MOESM2_ESM.xlsx-TCGA_n558_amp_genes_conf_95-Unnamed_32
Caption: We identified seven significant amplification peaks and **4**  Supplementary Table 4
Genes (23): TLX2 POLE4 LBX2 INO80B HK2 TTC31 SEMA4F SLC4A5 WBP1 C2orf81 WDR54 PCGF1 DOK1 LOXL3 M1AP DCTN1 MRPL53 CCDC142 AUP1 RTKN DQX1 MOGS HTRA2

Column: 41525_2023_361_MOESM2_ESM.xlsx-TCGA_n558_amp_genes_conf_95-Unnamed_33
Caption: We identified seven significant amplification peaks and **4**  Supplementary Table 4
Genes (14): NEURL2 MMP9 CTSA SLC12A5 ZSWIM3 TNNC2 UBE2C SPATA25 ZSWIM1 ACOT8 ZNF335 PCIF1 SNX21 PLTP

Column: 41525_2023_361_MOESM2_ESM.xlsx-TCGA_n558_amp_genes_conf_95-Unnamed_35
Caption: We identified seven significant amplification peaks and **4**  Supplementary Table 4
Genes (12): MPL CDC20 CFAP57 MED8 HYI KDM4A TMEM125 SZT2 PTPRF TIE1 C1orf210 ELOVL1

Column: 41525_2023_361_MOESM2_ESM.xlsx-TCGA_n558_del_genes_conf_95-Unnamed_6
Caption: We identified seven significant amplification peaks and **4**  Supplementary Table 4
Genes (7): PITPNM2 ARL6IP4 ABCB9 VPS37B HIP1R OGFOD2 CCDC62

Column: 41525_2023_361_MOESM2_ESM.xlsx-TCGA_n558_del_genes_conf_95-Unnamed_15
Caption: We identified seven significant amplification peaks and **4**  Supplementary Table 4
Genes (83): KISS1R CIRBP CIMAP1D FSTL3 SF3A2 ADAMTSL5 ABHD17A OAZ1 GAMT ARID3A ATP5F1D ADAT3 LSM7 ABCA7 PTBP1 DAZAP1 NDUFS7 PLPPR3 CDC34 WDR18 SHC2 MEX3D PLEKHJ1 R3HDM4 AZU1 CBARP ATP8B3 KLF16 AMH C19orf25 CFD PLK5 EFNA2 SPMAP2 CNN2 RPS15 PALM MIER2 REEP6 TPGS1 PRSS57 IZUMO4 GPX4 REXO1 BSG SPPL2B OR4F17 RNF126 BTBD2 HCN2 TMEM259 MISP PRTN3 MIDN SBNO2 GZMM MKNK2 C2CD4C PCSK4 STK11 ONECUT3 PEAK3 MADCAM1 MED16 GRIN3B PLPP2 LINGO3 FAM174C ARHGAP45 AP3D1 TCF3 DOT1L MOB3A JSRP1 ELANE POLR2E FGF22 CSNK1G2 POLRMT SCAMP4 APC2 UQCR11 MBD3

Column: 41525_2023_361_MOESM2_ESM.xlsx-TCGA_n558_del_genes_conf_95-Unnamed_16
Caption: We identified seven significant amplification peaks and **4**  Supplementary Table 4
Genes (10): FHIP2B LGI3 BMP1 REEP4 FGF17 SFTPC NUDT18 HR DMTN PHYHIP

Column: 41525_2023_361_MOESM2_ESM.xlsx-TCGA_n558_del_genes_conf_95-Unnamed_30
Caption: We identified seven significant amplification peaks and **4**  Supplementary Table 4
Genes (25): CYP2E1 LRRC27 ADGRA1 SPRN PRAP1 JAKMIP3 DPYSL4 ZNF511 CFAP46 PAOX FUOM VENTX SCART1 ECHS1 PWWP2B UTF1 TUBGCP2 STK32C INPP5A BNIP3 MTG1 ADAM8 KNDC1 NKX6-2 CALY

Column: 41525_2023_361_MOESM2_ESM.xlsx-TCGA_n558_del_genes_conf_95-Unnamed_33
Caption: We identified seven significant amplification peaks and **4**  Supplementary Table 4
Genes (6): PRSS56 ALPP ECEL1 ALPG CHRND ALPI

Column: 41525_2023_361_MOESM2_ESM.xlsx-TCGA_n558_del_genes_conf_95-Unnamed_36
Caption: We identified seven significant amplification peaks and **4**  Supplementary Table 4
Genes (74): SIGIRR EPS8L2 PHLDA2 MUC2 PSMD13 CRACR2B RASSF7 NLRP6 MOB2 SLC67A1 SYT8 CEND1 KCNQ1 KRTAP5-1 MUC6 MRPL23 KRTAP5-3 HRAS INS DEAF1 TRPM5 RNH1 IFITM2 C11orf21 IFITM3 CDHR5 POLR2L LRRC56 IFITM5 KRTAP5-5 INS-IGF2 CD81 ANO9 PNPLA2 SCT RPLP2 PGGHG BRSK2 LMNTD2 KRTAP5-4 TALDO1 AP2A2 LSP1 DRD4 GATD1 IFITM1 ASCL2 TNNT3 MUC5AC B4GALNT4 PTDSS2 TH TSPAN32 TMEM80 DUSP8 PKP3 KRTAP5-2 MUC5B IFITM10 CTSD CDKN1C KRTAP5-6 TNNI2 TSSC4 TOLLIP CHID1 IRF7 PHRF1 PIDD1 IGF2 TSPAN4 SLC25A22 CD151 PANO1

Column: 41525_2023_361_MOESM2_ESM.xlsx-TCGA_n558_del_genes_conf_95-Unnamed_37
Caption: We identified seven significant amplification peaks and **4**  Supplementary Table 4
Genes (119): SSNA1 SNAPC4 PAXX STKLD1 GPSM1 ZMYND19 EXD3 RNF208 CARD9 AJM1 KCNT1 MRPL41 NOXA1 EHMT1 LCNL1 SURF1 FCN2 TOR4A GLT6D1 NPDC1 CACFD1 GBGT1 AGPAT2 CAMSAP1 FAM163B MED22 SURF2 ABO SEC16A LHX3 SOHLH1 TRAF2 RABL6 DPP7 DBH TMEM203 MYMK PIERCE1 PTGDS BRD3OS NSMF NACC2 ABCA2 PNPLA7 ARRDC1 PMPCA DPH7 CIMIP2A OLFM1 OBP2A ANAPC2 SURF4 WDR5 BRD3 LCN1 CCDC183 RNF224 EDF1 MRPS2 FBXW5 TMEM141 C8G TUBB4B CLIC3 NELFB SPACA9 SAPCD2 REXO4 LRRC26 NOTCH1 UBAC1 MAMDC4 GRIN1 LCN8 LCN12 OBP2B SURF6 INPP5E ENTPD2 ADAMTSL2 CYSRT1 LCN6 NDOR1 CCDC187 CACNA1B FUT7 SLC34A3 GTF3C5 LCN9 DNLZ RALGDS TSC1 CEL UAP1L1 RXRA RPL7A COL5A1 EGFL7 QSOX2 VAV2 TMEM210 PAEP TPRN ENTR1 GFI1B NRARP LCN10 SARDH FCN1 LCN15 MAN1B1 SLC2A6 PHPT1 ENTPD8 DIPK1B STPG3 ADAMTS13 TMEM250 PPP1R26

Column: 41525_2023_361_MOESM2_ESM.xlsx-TCGA_n558_del_genes_conf_95-Unnamed_49
Caption: We identified seven significant amplification peaks and **4**  Supplementary Table 4
Genes (18): TMUB1 NOS3 DRC11L ABCF2 AGAP3 ASIC3 CDK5 GBX1 ASB10 FASTK KCNH2 NUB1 CHPF2 AOC1 ATG9B ABCB8 SMARCD3 SLC4A2

Column: 41525_2023_361_MOESM2_ESM.xlsx-TCGA_n558_del_genes_conf_95-Unnamed_50
Caption: We identified seven significant amplification peaks and **4**  Supplementary Table 4
Genes (21): FAM20C PRKAR1B PDGFA MAD1L1 MICALL2 ELFN1 GET4 COX19 GPR146 CHLSN MAFK UNCX INTS1 DNAAF5 ZFAND2A CYP2W1 GPER1 PSMG3 SUN1 TMEM184A ADAP1

Column: 41525_2023_361_MOESM2_ESM.xlsx-TCGA_n558_del_genes_conf_95-Unnamed_57
Caption: We identified seven significant amplification peaks and **4**  Supplementary Table 4
Genes (5): USP17L4 DEFB4B DEFB103A USP17L1 ZNF705G

Column: 41525_2023_361_MOESM2_ESM.xlsx-TCGA_n558_del_genes_conf_95-Unnamed_58
Caption: We identified seven significant amplification peaks and **4**  Supplementary Table 4
Genes (73): CDC42EP2 STIP1 SYVN1 MAJIN CATSPERZ GPR137 FAU FERMT3 PPP2R5B CCDC88B SIPA1 NAALADL1 EHD1 MAP3K11 OVOL1 CDC42BPG FLRT1 NRXN2 SLC22A12 RASGRP2 ARL2 MACROD1 FKBP2 ZNRD2 POLA2 RELA TRPT1 BATF2 FAM89B FRMD8 KCNK7 ESRRA SCYL1 ZFPL1 PCNX3 ZNHIT2 NUDT22 SLC22A11 PLCB3 ATG2A AP5B1 MAP4K2 DPF2 CAPN1 RNASEH2C TIGD3 PPP1R14B PYGM TRMT112 LTBP3 CDCA5 CATSPERH COX8A MRPL49 SLC25A45 SPDYC OTUB1 SAC3D1 MEN1 PRDX5 KCNK4 VEGFB SF1 NAA40 SNX15 KAT5 DNAJC4 TM7SF2 BAD RPS6KA4 VPS51 GPHA2 EHBP1L1

Column: 41525_2023_361_MOESM2_ESM.xlsx-TCGA_n558_del_genes_conf_95-Unnamed_60
Caption: We identified seven significant amplification peaks and **4**  Supplementary Table 4
Genes (6): CATSPERB PPP4R3A FBLN5 CCDC88C TC2N TRIP11

Column: 41525_2023_361_MOESM2_ESM.xlsx-TCGA_n558_del_genes_conf_95-Unnamed_61
Caption: We identified seven significant amplification peaks and **4**  Supplementary Table 4
Genes (12): CHFR ANHX ZNF84 ZNF268 PGAM5 ZNF26 ZNF140 ZNF891 ANKLE2 ZNF10 GOLGA3 ZNF605

Column: 41525_2023_361_MOESM2_ESM.xlsx-PHTS_n44_del_genes_conf_95-Unnamed_1
Caption: We identified seven significant amplification peaks and **4**  Supplementary Table 4
Genes (20): PRAMEF2 LRRC38 PRAMEF4 PRAMEF13 PRAMEF17 PRAMEF8 PRAMEF20 PRAMEF19 PRAMEF5 PRAMEF18 PRAMEF11 PRAMEF14 PRAMEF9 PRAMEF1 PRAMEF22 HNRNPCL1 PRAMEF7 PRAMEF15 PRAMEF6 PRAMEF10

Column: 41525_2023_361_MOESM2_ESM.xlsx-PHTS_n44_del_genes_conf_95-Unnamed_8
Caption: We identified seven significant amplification peaks and **4**  Supplementary Table 4
Genes (7): MUC16 MBD3L1 OR7G1 ZNF317 OR7G3 OR1M1 OR7G2

Column: 41525_2023_361_MOESM2_ESM.xlsx-PHTS_n44_del_genes_conf_95-Unnamed_9
Caption: We identified seven significant amplification peaks and **4**  Supplementary Table 4
Genes (5): ECEL1 ALPG ALPI ALPP PRSS56

Column: 41525_2023_361_MOESM2_ESM.xlsx-PHTS_n44_del_genes_conf_95-Unnamed_12
Caption: We identified seven significant amplification peaks and **4**  Supplementary Table 4
Genes (7): KRTAP10-9 KRTAP10-3 KRTAP10-7 KRTAP10-4 KRTAP10-5 KRTAP10-6 KRTAP10-8

Column: 41525_2023_361_MOESM2_ESM.xlsx-PHTS_n44_del_genes_conf_95-Unnamed_13
Caption: We identified seven significant amplification peaks and **4**  Supplementary Table 4
Genes (23): SPAG11A DEFB104A FAM90A8 FAM90A10 DEFB104B FAM90A9 DEFB109B DEFB105A DEFB103B DEFB106B FAM90A7 DEFB4B DEFB107B DEFB103A DEFB107A ZNF705G DEFB106A DEFB4A SPAG11B FAM90A14 FAM90A19 FAM90A18 DEFB105B

Column: 41525_2023_361_MOESM2_ESM.xlsx-PHTS_n44_del_genes_conf_95-Unnamed_17
Caption: We identified seven significant amplification peaks and **4**  Supplementary Table 4
Genes (7): INPP5A VENTX KNDC1 UTF1 ADGRA1 NKX6-2 CFAP46

Column: 41525_2023_361_MOESM2_ESM.xlsx-PHTS_n44_del_genes_conf_95-Unnamed_22
Caption: We identified seven significant amplification peaks and **4**  Supplementary Table 4
Genes (55): OR5I1 OR4A15 OR4A16 OR5L2 OR8U3 OR5D18 OR4P4 OR8U8 OR8K5 OR4A5 OR5F1 TRIM48 OR4A47 OR9G9 OR8H1 OR4S2 FOLH1 OR5D13 OR4C15 OR5M1 OR8J3 OR4C11 OR5T1 OR5D14 TRIM51 OR5AR1 OR5W2 OR5T3 OR8H3 OR5M10 OR5M11 OR8J1 OR5M3 OR5J2 OR10AG1 OR8I2 OR5M8 OR4C6 OR5AP2 OR5M9 OR4C16 OR5T2 OR8H2 OR8U1 TRIM64C OR9G1 OR8K3 OR4C12 OR4C45 OR5D16 OR8K1 OR5L1 OR4C46 OR4C13 OR5AS1

Column: 41525_2023_361_MOESM2_ESM.xlsx-PHTS_n44_del_genes_conf_95-Unnamed_29
Caption: We identified seven significant amplification peaks and **4**  Supplementary Table 4
Genes (16): TMT1B OR10A7 OR6C68 OR10P1 OR9K2 OR6C65 OR6C4 OR6C6 OR6C70 OR6C74 OR6C1 OR6C2 OR6C75 OR6C76 OR6C3 ITGA7

Column: 41525_2023_361_MOESM2_ESM.xlsx-PHTS_n44_del_genes_conf_95-Unnamed_30
Caption: We identified seven significant amplification peaks and **4**  Supplementary Table 4
Genes (20): OR2T2 OR2T1 OR2T5 OR14I1 OR2T34 OR2T27 OR2M4 OR2M7 OR2T3 OR2T35 OR2T11 OR14C36 OR2T6 OR2T29 OR2T12 OR2T10 OR2G6 OR2T33 OR2T4 OR2M3

Column: 41525_2023_361_MOESM2_ESM.xlsx-PHTS_n44_del_genes_conf_95-Unnamed_34
Caption: We identified seven significant amplification peaks and **4**  Supplementary Table 4
Genes (7): MYH13 MYH1 MYH3 MYH2 SCO1 MYH4 MYH8

Column: 41525_2023_361_MOESM2_ESM.xlsx-PHTS_n44_del_genes_conf_95-Unnamed_38
Caption: We identified seven significant amplification peaks and **4**  Supplementary Table 4
Genes (24): KRTAP9-2 KRTAP4-3 KRTAP4-2 KRTAP4-7 KRTAP9-8 KRTAP4-12 KRTAP3-1 KRTAP9-1 KRTAP4-4 KRTAP1-3 KRTAP4-6 KRTAP9-3 KRTAP1-5 KRTAP4-8 KRTAP4-9 KRTAP9-4 KRTAP4-11 KRTAP2-1 KRTAP9-9 KRTAP1-1 KRTAP2-2 KRTAP4-1 KRTAP4-5 KRTAP2-4

Column: 41525_2023_361_MOESM2_ESM.xlsx-PHTS_n44_del_genes_conf_95-Unnamed_44
Caption: We identified seven significant amplification peaks and **4**  Supplementary Table 4
Genes (11): UGT2B7 UGT2A1 UGT2A3 UGT2B4 SULT1B1 UGT2B10 UGT2A2 SULT1E1 CSN1S1 UGT2B28 UGT2B11

Column: 41525_2023_361_MOESM2_ESM.xlsx-PHTS_n44_amp_genes_conf_95-Unnamed_7
Caption: We identified seven significant amplification peaks and **4**  Supplementary Table 4
Genes (8): SMURF2 PECAM1 POLG2 TEX2 CEP95 MILR1 DDX5 ERN1
